Paper: PMC6698398
Source: Rummagene, which extracts columns of genes from supplementary tables. Genes are given as human symbols even where the study used another organism, and not in the table's order.

Column: v1.xml-Table_2-SIRT1
Genes (14): ATRIP, PGK1, ARHGAP24, RPA1, MAPK8, PKM, PABPC1, SIRT7, ENO1, KLF4, MDM2, SIRT6, SIRT2, GAPDH
